Gene lists read by software from the paper's tables and supplementary files (Rummagene). Names were converted to human gene symbols, whatever the organism studied; row order is not kept.

Genes (309): AANAT ABCA3 ABCC10 ABR ADAD1 ADAM32 ADGRF1 ADNP AHCY AHDC1 AMD1 AMIGO3 AMPD2 AMZ1 ANKRD34B ANKRD50 ANKRD7 ARHGAP22 ARHGEF18 ASAH2B ATF3 ATP1A4 ATP6V0D1 BCL9L BEGAIN BEND3 BMPR2 BOLL BPHL BRDT BTN2A2 CALCR CALML6 CASP8 CBX3 CCDC174 CCDC28B CCKAR CCNG1 CD55 CDH1 CDH8 CDK2 CDKN2C CEP57 CEP85L CHRM2 CKS2 CLDN10 CLDN14 CMTM5 CNDP2 CNTN2 COMT CPA5 CPA6 CPEB1 CPPED1 CRY1 CRYAB CRYGN CST8 CXCR4 CYP1B1 CYTH1 DCDC1 DDAH1 DDIAS DGLUCY DHRS9 DKK2 DPPA2 DPYSL2 DRD3 EIF4E ELMO1 EMC9 EN1 ENO4 EOGT EPN2 ERICH6B EXOC3L1 F11R FAABTP FAM114A1 FBLN5 FGF7 FILIP1 FOXJ2 GABRA4 GALNT1 GASK1B GCK GLIS1 GNA14 GNAL GNRH1 GORASP1 GPA33 GPHRB GPR171 GPR6 GPR61 GPRASP3 GTF2A1L GTSE1 H2AC6 HIPK4 HK2 HS3ST3A1 HSD17B1 HSPA1B IFNL1 IGIP IMMP1L ING3 INTS6 ITGB2 IYD JMY KCNA5 KCNAB1 KDM3A KHNYN KIAA0232 KIF4B KIF5B KLHDC2 KLK8 KRT23 LANCL1 LARS2 LENG9 LFNG LGI1 LNP1 LPAR4 LRFN4 LRRC25 LRRN3 LRRN4 LSM14A MAGEA10 MBTD1 MCRS1 MDN1 MECOM MEIS2 MFAP3 MFAP4 MIEF1 MMP2 MNMIP1 MROH2B MRTFA MS4A6A MTCL2 MYADML2 NCK2 NDST1 NECAB1 NEK6 NETO1 NF1 NLRC4 NMD3 NOL8 NPM2 NR2F2 NTM NUDT6 ODAD2 OR2L13 ORAI2 OS9 OSBPL3 P2RY1 PABPN1 PARP12 PAX9 PBX1 PCDH7 PDE4A PDHA2 PDK2 PIGG PIPOX PIWIL3 PKIB PLXNA4 PPIG PPME1 PPP1R17 PPP2R3A PRDM2 PRELID2 PRICKLE2 PRR23B PSTK PTPN13 PTPN14 PTPRZ1 PUS1 QNG1 RAD9A RAI14 RAPGEF3 RASGRF1 RBFOX1 RBM19 RCBTB2 RELL2 RFC4 RFX3 RGS6 RMDN1 RNF32 RNF44 RPA4 RPL36 RPS6 RRAGB RTKN RUBCN RUNX1T1 RXRG SASH3 SATB2 SBK1 SCMH1 SCN3B SCP2 SFTPC SH2B1 SH3TC2 SLC13A4 SLC17A9 SLC22A31 SLC25A47 SLC43A3 SLC4A1 SLC51B SLC8A3 SLCO1B3 SLITRK2 SMAD9 SMG6 SMIM20 SPATA12 SPTLC3 SPTSSB SRA1 SSUH2 ST8SIA4 STC2 STEAP2 STK31 SULT1A2 SYTL1 TAB3 TAF1C TBC1D28 TBX3 TCP11L1 TDG TFAP2A TFAP2E THADA TMC1 TMEM108 TMEM132D TMEM225B TMEM60 TNFAIP8 TNFSF11 TRAPPC2 TRIM50 TRPT1 TSPYL6 TSSK6 TTC32 TTLL11 TXNL4B UBL4B UNC5D USP9Y USPL1 WASL WDFY2 WDR88 XKR9 YIPF6 ZBTB14 ZC3H18 ZCCHC7 ZFP30 ZGLP1 ZHX2 ZIC3 ZMYND8 ZNF114 ZNF229 ZNF268 ZNF558 ZNF568 ZNF655 ZNF692 ZNF74
Column: 41467_2021_24445_MOESM3_ESM.xlsx-1a_5_UTR_mutations-Gene_refGene
Caption: mutations across all five PDXs, with the majority coming from LuCaP 147 (Supplementary Data **1a**)  Supplementary Data 1

Genes (318): ABCA1 ACER2 AGAP6 AKT3 ALDH1A1 ALDH1B1 ALK AMD1 ANAPC5 ARAP1 ARNT ASB2 ASPM ASPRV1 ATAD3C ATM ATXN1 AURKA BCS1L BDNF BEND4 BIRC2 BLM C1QL3 CALU CAPZB CASP8 CASQ2 CAV2 CCDC28B CD36 CD8A CDH12 CDH18 CDH23 CDH26 CDH8 CDKAL1 CDKL1 CDKN1A CELF4 CEMIP CGB5 CGB8 CHEK2 CHRFAM7A CHRM2 CHRNA2 CHST5 CIMAP1A CKS2 CNTN5 COA6 COL13A1 COLGALT2 COLQ COMT COX7C CRYAB CSF3R CTNNA1 CUL5 DAG1 DCAF5 DCAF6 DCT DDIT3 DDX10 DDX11 DENND2B DHRS4L2 DNAJC15 ECT2 EIF1 EIF1AX EIF4E EIF4EBP3 ELK4 ELMO1 ENC1 ENO1 ENPEP ERBB2 ERBB3 ETV1 EVI2A FAM9A FANK1 FBXL7 FCGR3B FDPS FGF1 FGF7 FGF9 FGFR2 FHIP1A FOLR1 FOS FOSB FOXJ2 FOXO3 FTH1 GABRA1 GALNT2 GALNT9 GARIN2 GATA3 GCNT3 GGT1 GINS4 GLRA1 GOLGA5 GPA33 GPR137 GPR161 GPR85 GRHL3 GYPC HEXIM1 HHIP HNRNPCL1 HNRNPH3 HOXB8 HOXD3 IGSF3 IKZF4 IL18RAP IL34 IL4I1 IQCK IQUB JUN KCNA1 KCNC2 KCNJ15 KCNJ5 KCNMB3 KDM4C KDM5A KIF3A KLHDC8A LASP1 LDHAL6A LDLRAD4 LGALS9C LHX6 LMO1 LNP1 LPAR5 LRFN5 LRRC56 MAB21L3 MACROH2A2 MAML2 MAPDA MAST4 MAT1A MDGA2 MECOM MEIS2 MEN1 METTL22 MFAP1 MFAP5 MLF1 MLLT3 MOB3B MPP7 MRC2 MROH2B MUTYH MYC MYO18A NAF1 NBPF1 NCOA4 NES NEUROD4 NFIA NFIB NFKBIA NOS1AP NOTCH2 NR1H4 NR5A2 NRG1 NRN1 NUMA1 OCIAD1 OLIG3 OR2L13 OS9 OSTF1 PAPSS2 PAX6 PBK PBX1 PDE1C PDE4D PDE4DIP PDE7B PDGFD PDHA2 PDPR PHF21A PIM3 PISD PLAG1 PLAGL1 POM121 POTEC PPME1 PRAME PRAMEF1 PRKACB PRKAG2 PROX1 PRRX1 PRSS3 PRSS33 PRSS54 PSMB2 PTGES3 PTPN7 PTPRZ1 R3HCC1L RAB17 RABGAP1L RAF1 RAPGEF4 RARG RBFOX1 RBKS RBMX RCAN1 RHEB RHEX RHOH RIN2 RNF13 RNF41 RPS6 RPTOR RREB1 RRM2 SBDS SEC23B SERPINA10 SESN2 SFPQ SH2B1 SIX5 SKIDA1 SLC16A1 SLC1A2 SLC2A14 SLC35A4 SMARCAL1 SMG1 SMIM43 SNX32 SOCS1 SPDEF SRC SRGAP3 STC2 STXBP6 STYK1 SUCLG1 SULT1A2 SVIL SYNPR TAF1D TAF1L TARS1 TBX20 TCL1A TDG TGFB3 THRAP3 THSD4 TLR5 TM7SF2 TMEM125 TMEM8B TP63 TP73 TPSAB1 TPTE TRIM2 TRPS1 TSEN2 TSHZ2 TSLP TTI2 TUBGCP6 TULP4 UBB UBC UBE2J2 USP6 UTS2B VGLL4 VHLL XPC ZIC1 ZNF174 ZNF202 ZNF23 ZNF235 ZNF254 ZNF260 ZNF331 ZNF470 ZNF540 ZNF658 ZNF717 ZSCAN1
Column: 41467_2021_24445_MOESM13_ESM.xlsx-Figure_3-gene

Genes (1823): AAMP ABAT ABCA1 ABCA10 ABCA8 ABCB5 ABHD14B ABHD2 ABI3BP ABLIM1 ABLIM3 ACADL ACER2 ACP3 ACP6 ACSL1 ACSM2B ACSS3 ACTBL2 ACTL10 ACTR6 ACVR1 ACVR2A ACY3 ACYP1 ADAD1 ADAM20 ADAMTS6 ADARB1 ADCY4 ADCY5 ADCY6 ADGRF1 ADGRG1 ADM5 ADPRHL1 ADTRP AGAP2 AGAP6 AGGF1 AHCY AHNAK AIDA AIFM2 AIMP1 AJUBA AK5 AKAP12 AKR1B10 AKR7A3 AKT3 ALDH1A1 ALDH1B1 ALDH4A1 ALDOA ALG9 ALK ALS2CL AMD1 AMER3 AMOT AMPD2 AMPD3 AMZ1 ANAPC15 ANAPC16 ANAPC5 ANGEL2 ANKRD42 ANKRD50 ANKRD65 ANO5 ANXA4 AP1AR AP1G1 AP4B1 APBA2 APBB2 APEH APOD APOH APOL3 APTX AQP10 AQP6 AQP7 AQP9 ARAP1 ARC ARFGAP3 ARHGAP12 ARHGAP22 ARHGAP24 ARHGAP9 ARHGEF11 ARHGEF15 ARHGEF18 ARL14 ARL6 ARMC10 ARMCX4 ARNT ARPP21 ARRDC2 ART5 ASB10 ASB2 ASGR1 ASGR2 ASIC2 ASPHD2 ASPM ASPRV1 ASRGL1 ATAD2 ATAD3C ATF3 ATG101 ATG16L1 ATL1 ATM ATP10B ATP13A3 ATP1A2 ATP1A4 ATP1B2 ATP2B4 ATP5MC2 ATP6V0A4 ATPSCKMT ATRAID ATRIP ATXN1 ATXN1L AURKA AURKAIP1 AXDND1 AXIN2 AZI2 B3GALT1 B3GALT2 B3GALT5 B3GAT2 BACE1 BACH1 BACH2 BAG5 BBOX1 BBS12 BCAP29 BCAT2 BCLAF1 BCS1L BDH1 BDNF BEND3 BEND4 BEST1 BHLHE41 BIRC2 BIRC3 BIRC7 BLM BLVRB BMP1 BMP2 BMP3 BOC BOLA1 BOLL BPI BRD1 BROX BRWD1 BSG BTBD16 BTBD7 BTBD9 BTD BTNL9 BYSL BZW2 C11orf24 C11orf87 C12orf76 C16orf78 C17orf67 C19orf18 C1GALT1 C1QC C1QL3 C1QTNF1 C1orf141 C20orf173 C21orf58 C22orf39 C2CD4A C2orf66 C2orf80 C5orf52 CA14 CABCOCO1 CABP5 CABYR CACNB2 CACNG6 CALU CAMK1 CAMKK1 CAPN2 CAPRIN2 CAPZB CASKIN2 CASP12 CASP8 CASQ2 CATSPERQ CAV2 CBLN1 CBLN3 CBLN4 CBR4 CBX1 CBX3 CBX5 CBY2 CCDC126 CCDC141 CCDC149 CCDC157 CCDC17 CCDC174 CCDC28B CCDC3 CCDC33 CCDC68 CCDC87 CCDC92 CCL11 CCL2 CCL3 CCL8 CCN5 CCNL1 CCNY CCR7 CCT6A CCT6B CCT8 CCZ1B CD1E CD276 CD300A CD300LG CD36 CD4 CD6 CD8A CDC26 CDC42EP2 CDC42EP4 CDC6 CDC7 CDCA3 CDH12 CDH13 CDH18 CDH2 CDH23 CDH26 CDH8 CDIN1 CDK12 CDKAL1 CDKL1 CDKL2 CDKN1A CDS1 CELA3B CELF1 CELF4 CEMIP CENPU CFAP97 CGA CGB1 CGB2 CGB5 CGB8 CHCHD3 CHEK2 CHI3L1 CHL1 CHMP7 CHN2 CHORDC1 CHRDL2 CHRFAM7A CHRM2 CHRM3 CHRNA2 CHRNA9 CHST15 CHST5 CIART CILK1 CIMAP1A CIMAP3 CIMIP4 CIT CKAP2 CKS2 CLCA1 CLCC1 CLDN14 CLDN15 CLDN5 CLDND1 CLEC18A CLEC2A CLEC4C CLEC4D CLIP4 CLK1 CLOCK CLPTM1 CLRN3 CLVS2 CNGA3 CNGA4 CNMD CNOT10 CNTN2 CNTN5 COA4 COA6 COG5 COL10A1 COL13A1 COL1A2 COL21A1 COL26A1 COL6A5 COLGALT2 COLQ COMMD6 COMT COPS8 COQ4 CORT COX7B2 COX8A COXFA4L2 CPED1 CPM CPNE3 CPNE6 CPT1C CRB3 CRH CRIP2 CRIPT CRMP1 CRTC2 CRYAB CSF1 CSF3R CSGALNACT1 CSNK1G2 CSNK2A1 CSRP1 CSTF1 CTBP2 CTCFL CTDSP1 CTDSP2 CTNNA1 CUEDC1 CUL5 CUTA CUX1 CYB561D1 CYP1A1 CYP2A7 CYP2C18 CYP4F11 CYP4V2 D2HGDH DAG1 DAPK1 DCAF4L2 DCAF5 DCAF6 DCAKD DCLK1 DCLK3 DCLRE1B DCLRE1C DCTN4 DDAH1 DDIT3 DDR2 DDX10 DDX11 DDX28 DDX46 DEDD2 DEFB123 DENND2B DEPDC7 DFFA DFFB DGLUCY DHRS3 DHRS4L2 DHRS9 DHX32 DHX58 DIABLO DKK2 DKKL1 DLC1 DMTN DNAH2 DNAH9 DNAJC15 DNAJC6 DNHD1 DNMT1 DOC2A DOCK10 DOLK DPAGT1 DPF3 DPP10 DPP6 DPPA3 DPYSL2 DPYSL3 DRC2 DRC5 DUOX2 DUS4L DUSP16 DYNC2H1 DYRK1A DYTN ECD ECE1 ECH1 ECT2 EFTUD2 EHBP1 EHHADH EIF1 EIF1AX EIF3K EIF4E EIF4E2 EIF4EBP3 EIF4G2 EIF4G3 EIF6 ELAVL4 ELF2 ELK4 ELMO1 EN1 ENC1 ENKD1 ENO1 ENPEP ENPP5 ENTPD2 EOMES EPS8 ERBB2 ERBB3 ERBIN ERMAP ERVV-2 ESRRB ESRRG ETAA1 ETFDH ETV1 EVI2A EXOC3L1 EXOC3L2 EXOG EYA1 EYA4 FAAP20 FAM114A2 FAM133A FAM13C FAM167B FAM174A FAM180A FAM185A FAM222B FAM9A FAN1 FANK1 FARS2 FBXL7 FBXO43 FBXW10B FBXW4 FCGR3B FDFT1 FDPS FEM1C FERMT3 FEZF2 FGD2 FGD3 FGF1 FGF12 FGF18 FGF7 FGF9 FGFR2 FHIP1A FHL1 FIG4 FLAD1 FLRT3 FLVCR2 FMN1 FOLR1 FOS FOSB FOXD4L1 FOXJ2 FOXJ3 FOXL2NB FOXO3 FOXR2 FRK FRYL FSTL5 FTH1 FTL FXR1 FXYD6 FZD1 G3BP1 GABRA1 GABRA2 GABRA4 GABRA5 GALK2 GALNT13 GALNT2 GALNT6 GALNT9 GARIN2 GARIN3 GART GAS2 GATA3 GBA3 GBF1 GBP4 GC GCNT2 GCNT3 GCSAML GDNF GEMIN4 GET4 GFI1B GFRA1 GFRA3 GGA2 GGA3 GGNBP2 GGT1 GGTLC1 GHITM GIMAP7 GIMAP8 GINS4 GJA1 GJB6 GJC1 GJD3 GLRA1 GLRA2 GLRA3 GLYCTK GMPPA GNGT2 GNL3 GOLGA4 GOLGA5 GOLGA8N GORASP1 GPA33 GPATCH4 GPBP1 GPC2 GPC6 GPHB5 GPR107 GPR132 GPR137 GPR15LG GPR161 GPR171 GPR173 GPR176 GPR68 GPR85 GPR88 GPRASP3 GRAP2 GRB7 GRHL3 GRIA1 GRIA2 GRIA4 GRIK1 GRIK4 GRM1 GRM4 GRM8 GSDMC GSDMD GSE1 GSPT1 GTF2F1 GUCY1A2 GYPC H1-1 H1-10 H2AC1 H2AC6 H2AC8 H2BC21 HADHA HAND1 HAPLN2 HBEGF HDAC4 HDAC9 HELT HELZ2 HEXIM1 HEXIM2 HGFAC HHAT HHIP HIPK3 HIVEP2 HK3 HM13 HMG20A HMGCS1 HMGCS2 HMOX2 HNRNPAB HNRNPCL1 HNRNPH3 HOOK2 HOPX HOXB8 HOXC4 HOXD3 HRC HRH2 HROB HSD17B14 HSF2 HSF2BP HSPB7 HSPBP1 HSPH1 HTR1A HTR1E HTR3B HTR6 HYAL2 ICA1L ICAM1 ICAM2 ICOS ID3 IFIT3 IFNL4 IFT52 IFT57 IGF1 IGSF3 IGSF5 IKZF4 IL10RB IL18BP IL18RAP IL1A IL1R1 IL25 IL2RA IL31RA IL34 IL4I1 IL4R IL6R IMMP1L IMPA1 IMPDH2 INCA1 ING1 INPP5F INPP5J INSRR INTS6 INTS9 IQCF3 IQCK IQUB IRAK3 IRF3 ISLR2 ITGAX ITM2C JADE2 JAG1 JAML JMJD6 JOSD1 JTB JUN KANK1 KANK3 KASH5 KAT2A KAT6B KATNAL2 KCNA1 KCNA3 KCNA5 KCNAB1 KCNC2 KCNE4 KCNH7 KCNIP4 KCNJ10 KCNJ12 KCNJ15 KCNJ5 KCNK4 KCNMB3 KCNN3 KCNS1 KCTD1 KCTD10 KCTD11 KCTD15 KCTD18 KDM2A KDM2B KDM3A KDM4C KDM5A KDM5D KHDC4 KIAA0825 KIAA1217 KIF18A KIF25 KIF27 KIF3A KIF9 KIR2DL3 KIZ KLF12 KLF4 KLHDC8A KLHL12 KLHL15 KLHL25 KLHL3 KLHL5 KLHL9 KLK14 KMT5C KNTC1 KPNA1 KRABD2 KRABD5 KRT1 KRT17 KRT23 KRT73 KRT77 KRT8 KRT9 KRTAP2-3 KRTAP4-12 KRTAP5-4 LAG3 LAMB1 LAMB3 LAMC1 LANCL1 LARGE1 LASP1 LAT LAT2 LCE1B LCE2B LCE5A LDAF1 LDB1 LDHAL6A LDHB LDLR LDLRAD4 LEF1 LGALS9C LGALSL LGI4 LHX2 LHX8 LHX9 LILRA2 LILRB3 LIM2 LINGO2 LIPM LMAN1 LMNB1 LMO1 LMO3 LMOD3 LNP1 LPAR5 LPIN1 LRAT LRFN5 LRGUK LRRC10 LRRC25 LRRC37A3 LRRC49 LRRC56 LRRN2 LRRN3 LRRN4 LRRTM1 LRTM2 LSP1 LSR LTB4R LUM LYPD4 LYPD5 LYRM1 LZTS3 M1AP MAB21L3 MACF1 MACROH2A2 MAGEA10 MAGEA11 MAGEA2 MAGEA4 MAGEC2 MAGEC3 MAGED2 MAML2 MANEA MAP10 MAP1LC3B2 MAP2 MAP2K3 MAP7D1 MAPDA MARCHF2 MARCHF3 MARCHF6 MARF1 MAST4 MAT1A MBD5 MBIP MBLAC1 MBNL2 MBOAT2 MCC MCM7 MCTP1 MDGA2 MDH1 MECOM MED15 MED24 MED6 MEF2D MEGF10 MEGF8 MEN1 MEOX2 MEST METTL22 MFAP1 MFAP3 MFAP5 MFSD2A MGAT4B MGME1 MIA2 MID2 MIEF1 MIMS1 MINDY1 MIOS MKKS MLF1 MLLT3 MMUT MNDA MOB1B MOB3A MOB3B MOCS2 MOSPD2 MOV10 MPG MPHOSPH8 MPP7 MPPED1 MPV17 MRC2 MRFAP1 MROH2B MRPS11 MRPS12 MS4A12 MS4A13 MS4A14 MSANTD4 MST1 MTIF2 MTMR6 MTR MTRFR MTUS1 MTX1 MUC20 MUSTN1 MYADM MYC MYF5 MYH7B MYL4 MYLK MYO18A NAB2 NABP1 NAF1 NAT10 NAT8 NBPF1 NBPF3 NCAM2 NCAPG2 NCAPH NCK2 NCKAP5L NCOA4 NCOA7 NDE1 NDP NDST1 NDST2 NDUFAF1 NDUFB10 NEBL NEFM NES NETO1 NEUROD4 NEUROD6 NEUROG2 NFIB NFKBIA NGB NGLY1 NHLRC4 NIP7 NIPSNAP3B NKAIN2 NKRF NLGN1 NLRC4 NLRP11 NLRP12 NLRP3 NMBR NME7 NME8 NMRAL1 NOL3 NOL8 NOP53 NOP58 NOS1AP NOTCH2 NOVA1 NOX3 NOX4 NOXO1 NPFFR2 NPW NPY1R NR1H4 NR1I3 NR2C2 NR2F1 NR3C2 NR4A1 NR5A2 NRG1 NRN1 NRP2 NRXN1 NRXN3 NSUN7 NTM NUBPL NUDCD1 NUDT1 NUDT16 NUDT6 NUMA1 NUP35 NUP42 NUP62CL NXPE1 NYAP1 NYX OBSL1 OCIAD1 OCLN ODC1 OLFM2 OLFML2A OLIG3 OPALIN OPRM1 OR2C1 OR2L13 OR4A5 OR51E2 OR7D2 OR9Q2 ORC2 ORMDL3 OS9 OSBPL10 OSBPL1A OSCAR OST4 OSTF1 OTP OTUD4 OTUD6B OTULINL OXLD1 OXNAD1 OXR1 P2RX1 P2RY10 P2RY6 PACSIN1 PAMR1 PAPPA2 PAPSS2 PAQR5 PAQR7 PARP9 PARVG PAX6 PBK PBX1 PC PCBP2 PCDH15 PCDH17 PCDH7 PCDHB2 PCED1A PCF11 PCGF2 PCGF5 PCNX4 PCSK7 PDCD10 PDCD11 PDCD4 PDCD6 PDCL2 PDE1C PDE4A PDE4B PDE4D PDE4DIP PDE7B PDGFD PDHA2 PDK2 PDPR PDXDC1 PDXK PDZRN4 PEG10 PERP PES1 PEX5 PEX5L PEX7 PFKFB3 PFKL PGK1 PGLYRP3 PGLYRP4 PHACTR3 PHB1 PHETA1 PHF19 PHF21A PHF21B PHF7 PHPT1 PHYHD1 PIM3 PINLYP PIPOX PISD PKD2L1 PKNOX2 PLAG1 PLAGL1 PLCD4 PLD5 PLEKHB2 PLEKHG5 PLEKHG6 PLEKHH3 PLEKHM3 PLK2 PLS1 PLVAP PLXNA4 PNMA1 PNPLA4 POLA2 POLD2 POLG POLQ POLR1A POLR2H POLR2J3 POLR3H POM121 POM121C PORCN POT1 POTEC PPARGC1A PPFIA4 PPIG PPM1A PPM1E PPME1 PPP1R12B PPP1R13L PPP1R17 PPP1R42 PPP2R2A PPP2R2B PRAME PRAMEF1 PRAMEF4 PRDM11 PRDM8 PRDX1 PRELID2 PRKACB PRKAG2 PRKCE PRKCSH PRKCZ PRMT7 PROCA1 PROX1 PRPF39 PRPF4 PRPSAP2 PRR15 PRR32 PRR5 PRRX1 PRSS3 PRSS33 PRSS35 PRSS54 PSMA5 PSMB2 PSMC3 PSMF1 PSPH PTAFR PTBP1 PTGES3 PTN PTP4A2 PTPMT1 PTPN3 PTPN7 PTPRA PTPRN PTPRZ1 PTTG1 PWWP3B PXT1 QTRT2 R3HCC1L RAB17 RAB29 RAB3IP RABGAP1L RABGGTA RACGAP1 RAD18 RAET1L RAF1 RAP1GAP2 RAPGEF3 RAPGEF4 RARG RASGRF1 RASL11A RAX RBFOX1 RBKS RBL1 RBM3 RBM46 RBM47 RBMX RCAN1 RCBTB2 RCC2 RCOR2 RCVRN RD3 RD3L REC8 RELL2 RERE RFESD RFNG RFTN2 RFX1 RFX3 RFXANK RGS22 RGS3 RGS8 RHEB RHEBL1 RHEX RHOG RHOH RIMBP2 RIMS2 RIN2 RIPOR2 RIPOR3 RLBP1 RLN1 RMP64 RNASE1 RNASE7 RNASEH1 RNF103 RNF128 RNF13 RNF152 RNF19A RNF220 RNF41 RNF43 RNH1 ROGDI RPA3 RPL10L RPL13 RPL17 RPL18A RPS20 RPS27 RPS4X RPS5 RPS6 RPS6KA1 RPS6KC1 RPTOR RRAGB RREB1 RRM2 RS1 RSPO1 RSPRY1 RTL9 RTN4IP1 RUMY2 RUNX1 RWDD1 RXRG S100A10 S100A12 S100A6 S100A7 SACK1A SACS SALL1 SALL2 SAMD14 SATB1 SATB2 SAXO1 SAYSD1 SBDS SBK1 SCAF4 SCAMP1 SCAMP3 SCAMP5 SCAND3 SCAPER SCGB3A2 SCGN SCHIP1 SCN2A SCN8A SCN9A SCP2 SDC1 SDE2 SDF2 SDHAF3 SEC23B SEC24C SEMA3A SEMA4B SEMA6B SERINC2 SERPINA10 SERPINB4 SERPINB8 SERPINI1 SERPINI2 SESN2 SETD4 SF3B4 SFMBT1 SFPQ SFT2D3 SFXN3 SGCD SGCZ SGK3 SGMS2 SH2B1 SH2D1A SH2D4B SH2D5 SH3BP5L SH3GLB1 SHISA9 SHROOM3 SIAH2 SIGLEC7 SIM2 SIPA1L3 SIRPA SIX4 SIX5 SKAP2 SKIDA1 SKP1 SLA SLC10A2 SLC11A1 SLC16A1 SLC17A2 SLC17A3 SLC17A6 SLC1A2 SLC24A2 SLC25A25 SLC25A27 SLC25A31 SLC25A36 SLC25A42 SLC25A45 SLC26A1 SLC2A14 SLC2A4 SLC35A4 SLC35B2 SLC35B3 SLC37A1 SLC38A1 SLC38A10 SLC39A11 SLC41A3 SLC43A2 SLC4A8 SLC5A7 SLC6A12 SLC6A15 SLC6A2 SLC6A5 SLC7A7 SLC7A8 SLC8A3 SLC9A1 SLC9A9 SLC9D1 SLCO1A2 SLCO1B3 SLITRK1 SLITRK2 SLX4 SMARCA2 SMARCAL1 SMC2 SMCR8 SMG1 SMIM12 SMIM13 SMIM15 SMIM19 SMIM43 SMIM9 SMPD1 SNAI2 SNRK SNRPC SNRPE SNRPG SNTG1 SNU13 SNX31 SNX32 SOCS1 SOCS2 SOD3 SORBS2 SORD SOST SOX18 SOX30 SP6 SPACA3 SPAG17 SPAG9 SPAM1 SPATA12 SPATA22 SPATA6L SPATC1L SPDEF SPDYE4 SPINK6 SPMIP4 SPN SPOPL SPRR3 SPRTN SPRY4 SPSB1 SPTSSB SPX SQSTM1 SRC SRGAP3 SRP68 SRSF7 SRY SSX3 ST13 ST3GAL1 ST3GAL2 ST3GAL4 ST3GAL6 ST6GALNAC3 ST8SIA1 STAT6 STAU2 STC2 STING1 STK31 STK38 STRA6 STRAP STT3A STXBP6 STYK1 SUCLG1 SULF1 SULT1A2 SULT1B1 SUN2 SUPV3L1 SUSD4 SV2B SVEP1 SVIL SYBU SYNCRIP SYNPO2 SYNPR SYT4 SYT5 SYTL2 SYTL3 TAB1 TAB3 TACC2 TACSTD2 TAF1D TAF1L TAF2 TAFA4 TAGAP TANGO2 TARS1 TASOR2 TBC1D31 TBC1D3C TBPL1 TBX20 TBX5 TCF24 TCF4 TCF7L2 TCIRG1 TCL1A TCL1B TCP10L TDG TDRD3 TDRD9 TEK TEKT5 TENT4A TENT5C TENT5D TES TEX101 TEX13B TEX38 TFAP2A TFPI TFPI2 TGFB3 TGS1 THADA THAP10 THAP2 THBS3 THOP1 THRAP3 THSD1 THSD4 TIAM1 TIAM2 TIMM8A TKTL2 TLK1 TLR5 TM7SF2 TM9SF4 TMCO1 TMEM115 TMEM125 TMEM132B TMEM132D TMEM225B TMEM230 TMEM263 TMEM268 TMEM39A TMEM51 TMEM59 TMEM69 TMEM74B TMEM8B TMEM91 TMEM98 TMF1 TMUB2 TNFSF13 TNFSF13B TNN TNNI1 TNNI2 TNNI3 TNR TOMM34 TOMM40L TOMM6 TOP1MT TP53I11 TP53I3 TP63 TP73 TPI1 TPRA1 TPSAB1 TPTE TRA2B TRAF3IP2 TRAF3IP3 TREX1 TRH TRIB1 TRIB3 TRIL TRIM2 TRIM25 TRIM48 TRIM50 TRIM9 TRMT1 TRMT6 TRPC5 TRPC6 TRPM1 TRPS1 TRPV1 TSC22D2 TSEN2 TSHZ1 TSHZ2 TSLP TSPAN16 TSPAN4 TSR1 TSSK6 TTC19 TTC23 TTC24 TTC9C TTI2 TUBA3C TUBGCP6 TULP4 TVP23A TXNDC11 TXNDC16 TXNL4B UACA UBB UBC UBE2E2 UBE2J2 UBE2Q2 UBE2S UBE2T UBE2V1 UBIAD1 UBL3 UBQLN3 UBXN1 UCHL3 UCP2 UGT1A10 UMODL1 UNC5B UNC5D UNKL UPP1 URB1 UROD USF1 USH2A USP19 USP29 USP37 USP44 USP50 USP53 USP6 USP9Y UTS2B UTY VANGL2 VASH2 VCF2 VCX3A VGLL4 VHLL VOPP1 VPS13B VRK2 VWA5A VWA5B1 WASL WDCP WDR31 WDR47 WDR64 WDR89 WFDC1 WFIKKN2 WNT2B WSCD1 WSCD2 XAB2 XPC XPNPEP2 XPO1 YIPF3 YY1AP1 YY2 ZBED2 ZBED5 ZBED8 ZBTB18 ZBTB20 ZBTB25 ZBTB38 ZBTB5 ZBTB8A ZC3H11D ZC3H14 ZC3H15 ZC3H18 ZC3HAV1 ZCCHC8 ZDHHC5 ZFAND2A ZFAND6 ZFP36L1 ZFR ZFYVE1 ZFYVE27 ZFYVE28 ZHX2 ZIC1 ZIC4 ZNF10 ZNF114 ZNF121 ZNF146 ZNF165 ZNF174 ZNF181 ZNF202 ZNF208 ZNF226 ZNF227 ZNF23 ZNF230 ZNF235 ZNF254 ZNF260 ZNF264 ZNF275 ZNF280B ZNF285 ZNF286A ZNF304 ZNF322 ZNF331 ZNF333 ZNF337 ZNF33B ZNF365 ZNF366 ZNF394 ZNF41 ZNF410 ZNF441 ZNF454 ZNF470 ZNF512 ZNF518A ZNF518B ZNF529 ZNF540 ZNF559 ZNF562 ZNF568 ZNF575 ZNF596 ZNF607 ZNF646 ZNF658 ZNF669 ZNF671 ZNF689 ZNF691 ZNF692 ZNF707 ZNF717 ZNF772 ZNF790 ZNF814 ZNF83 ZNF830 ZNF875 ZNF91 ZSCAN1 ZSCAN4
Column: 41467_2021_24445_MOESM6_ESM.xlsx-4c_5_UTR_mutation-Gene_refGene
Caption: prostate cancer in a large patient cohort, we analyzed existing whole-genome sequencing data from 1**4**  Supplementary Data4

Genes (1839): AAMP ABAT ABCA1 ABCA10 ABCA8 ABCB5 ABHD14B ABHD2 ABI3BP ABLIM1 ABLIM3 ACADL ACER2 ACP3 ACP6 ACSL1 ACSM2B ACSS3 ACTBL2 ACTL10 ACTR6 ACVR1 ACVR2A ACY3 ACYP1 ADAD1 ADAM20 ADAMTS6 ADARB1 ADCY4 ADCY5 ADCY6 ADGRF1 ADGRG1 ADM5 ADPRHL1 ADTRP AGAP2 AGAP6 AGGF1 AHCY AHNAK AIDA AIFM2 AIMP1 AJUBA AK5 AKAP12 AKR1B10 AKR7A3 AKT3 ALDH1A1 ALDH1B1 ALDH4A1 ALDOA ALG9 ALK ALS2CL AMD1 AMER3 AMOT AMPD2 AMPD3 AMZ1 ANAPC15 ANAPC16 ANAPC5 ANGEL2 ANKRD42 ANKRD50 ANKRD65 ANO5 ANXA4 AP1AR AP1G1 AP4B1 APBA2 APBB2 APEH APOD APOH APOL3 APTX AQP10 AQP6 AQP7 AQP9 ARAP1 ARC ARFGAP3 ARHGAP12 ARHGAP22 ARHGAP24 ARHGAP9 ARHGEF11 ARHGEF15 ARHGEF18 ARL14 ARL6 ARMC10 ARMCX4 ARNT ARPP21 ARRDC2 ART5 ASB10 ASB2 ASGR1 ASGR2 ASIC2 ASPHD2 ASPM ASPRV1 ASRGL1 ATAD2 ATAD3C ATF3 ATG101 ATG16L1 ATL1 ATM ATP10B ATP13A3 ATP1A2 ATP1A4 ATP1B2 ATP2B4 ATP5MC2 ATP6V0A4 ATPSCKMT ATRAID ATRIP ATXN1 ATXN1L AURKA AURKAIP1 AXDND1 AXIN2 AZI2 B3GALT1 B3GALT2 B3GALT5 B3GAT2 B9D1 BACE1 BACH1 BACH2 BAG5 BBOX1 BBS12 BCAP29 BCAT2 BCLAF1 BCS1L BDH1 BDNF BEND3 BEND4 BEST1 BHLHE41 BIRC2 BIRC3 BIRC7 BLM BLVRB BMP1 BMP2 BMP3 BOC BOLA1 BOLL BPI BRD1 BROX BRWD1 BSG BTBD16 BTBD7 BTBD9 BTD BTNL9 BYSL BZW2 C11orf24 C11orf87 C12orf76 C16orf78 C17orf67 C19orf18 C1GALT1 C1QC C1QL3 C1QTNF1 C1orf141 C20orf173 C21orf58 C22orf39 C2CD4A C2orf66 C2orf80 C5orf52 CA14 CABCOCO1 CABP5 CABYR CACNB2 CACNG6 CALU CAMK1 CAMKK1 CAPN2 CAPRIN2 CAPZB CASKIN2 CASP12 CASP8 CASQ2 CATSPERQ CAV2 CBLN1 CBLN3 CBLN4 CBR4 CBX1 CBX3 CBX5 CBY2 CCDC126 CCDC141 CCDC149 CCDC157 CCDC17 CCDC174 CCDC28B CCDC3 CCDC33 CCDC68 CCDC87 CCDC92 CCL11 CCL2 CCL3 CCL8 CCN5 CCNL1 CCNY CCR7 CCT6A CCT6B CCT8 CCZ1B CD1E CD276 CD300A CD300LG CD36 CD4 CD6 CD8A CDC25C CDC26 CDC42EP2 CDC42EP4 CDC6 CDC7 CDCA3 CDH12 CDH13 CDH18 CDH2 CDH23 CDH26 CDH8 CDIN1 CDK12 CDKAL1 CDKL1 CDKL2 CDKN1A CDS1 CELA3B CELF1 CELF4 CEMIP CENPN CENPU CFAP97 CGA CGB1 CGB2 CGB5 CGB8 CHCHD3 CHEK2 CHI3L1 CHL1 CHMP7 CHN2 CHORDC1 CHRDL2 CHRFAM7A CHRM2 CHRM3 CHRNA2 CHRNA9 CHST15 CHST5 CIART CILK1 CIMAP1A CIMAP3 CIMIP4 CIT CKAP2 CKS2 CLCA1 CLCC1 CLDN14 CLDN15 CLDN5 CLDND1 CLEC18A CLEC2A CLEC4C CLEC4D CLIP4 CLK1 CLOCK CLPTM1 CLRN3 CLVS2 CMC2 CNGA3 CNGA4 CNMD CNOT10 CNTN2 CNTN5 COA4 COA6 COG5 COL10A1 COL13A1 COL1A2 COL21A1 COL26A1 COL6A5 COLGALT2 COLQ COMMD6 COMT COPS8 COQ4 CORT COX7B2 COX8A COXFA4L2 CPED1 CPM CPNE3 CPNE6 CPT1C CRB3 CRH CRIP2 CRIPT CRMP1 CRTC2 CRYAB CSF1 CSF3R CSGALNACT1 CSNK1G2 CSNK2A1 CSRP1 CSTF1 CTBP2 CTCFL CTDSP1 CTDSP2 CTNNA1 CUEDC1 CUL5 CUTA CUX1 CYB561D1 CYP1A1 CYP2A7 CYP2C18 CYP4F11 CYP4V2 D2HGDH DAG1 DAPK1 DCAF4L2 DCAF5 DCAF6 DCAKD DCLK1 DCLK3 DCLRE1B DCLRE1C DCTN4 DDAH1 DDIT3 DDR2 DDX10 DDX11 DDX28 DDX46 DEDD2 DEFB123 DENND2B DEPDC7 DFFA DFFB DGLUCY DHRS3 DHRS4L2 DHRS9 DHX32 DHX58 DIABLO DKK2 DKKL1 DLC1 DMTN DNAH2 DNAH9 DNAJC15 DNAJC6 DNHD1 DNMT1 DOC2A DOCK10 DOLK DPAGT1 DPF3 DPP10 DPP6 DPPA3 DPYSL2 DPYSL3 DRC2 DRC5 DUOX2 DUS4L DUSP16 DYNC2H1 DYRK1A DYTN ECD ECE1 ECH1 ECT2 EFTUD2 EHBP1 EHHADH EIF1 EIF1AX EIF3K EIF4E EIF4E2 EIF4EBP3 EIF4G2 EIF4G3 EIF6 ELAVL4 ELF2 ELK4 ELMO1 EN1 ENC1 ENKD1 ENO1 ENPEP ENPP5 ENTPD2 EOMES EPS8 ERBB2 ERBB3 ERBIN ERMAP ERVV-2 ESRRB ESRRG ETAA1 ETFDH ETV1 EVI2A EXOC3L1 EXOC3L2 EXOG EYA1 EYA4 FAAP20 FAM114A2 FAM133A FAM13C FAM167B FAM174A FAM180A FAM185A FAM222B FAM53C FAM9A FAN1 FANK1 FARS2 FBXL7 FBXO43 FBXW10B FBXW4 FCGR3B FDFT1 FDPS FEM1C FERMT3 FEZF2 FGD2 FGD3 FGF1 FGF12 FGF18 FGF7 FGF9 FGFR2 FHIP1A FHL1 FIG4 FLAD1 FLRT3 FLVCR2 FMN1 FOLR1 FOS FOSB FOXD4L1 FOXJ2 FOXJ3 FOXL2NB FOXO3 FOXR2 FRK FRYL FSTL5 FTH1 FTL FXR1 FXYD6 FZD1 G3BP1 GABRA1 GABRA2 GABRA4 GABRA5 GALK2 GALNT13 GALNT2 GALNT6 GALNT9 GARIN2 GARIN3 GART GAS2 GATA3 GBA3 GBF1 GBP4 GC GCNT2 GCNT3 GCSAML GDNF GEMIN4 GET4 GFI1B GFRA1 GFRA3 GGA2 GGA3 GGNBP2 GGT1 GGTLC1 GHITM GIMAP7 GIMAP8 GINS4 GJA1 GJB6 GJC1 GJD3 GLRA1 GLRA2 GLRA3 GLYCTK GMPPA GNGT2 GNL3 GOLGA4 GOLGA5 GOLGA8N GORASP1 GPA33 GPATCH4 GPBP1 GPC2 GPC6 GPHB5 GPR107 GPR132 GPR137 GPR15LG GPR161 GPR171 GPR173 GPR176 GPR68 GPR85 GPR88 GPRASP3 GRAP2 GRB7 GRHL3 GRIA1 GRIA2 GRIA4 GRIK1 GRIK4 GRM1 GRM4 GRM8 GSDMC GSDMD GSE1 GSPT1 GTF2F1 GUCY1A2 GYPC H1-1 H1-10 H2AC1 H2AC6 H2AC8 H2BC21 HADHA HAND1 HAPLN2 HBEGF HDAC4 HDAC9 HELT HELZ2 HEXIM1 HEXIM2 HGFAC HHAT HHIP HIPK3 HIVEP2 HK3 HM13 HMG20A HMGCS1 HMGCS2 HMOX2 HNRNPAB HNRNPCL1 HNRNPH3 HOOK2 HOPX HOXB8 HOXC4 HOXD3 HRC HRH2 HROB HSD17B14 HSF2 HSF2BP HSPB7 HSPBP1 HSPH1 HTR1A HTR1E HTR3B HTR6 HYAL2 ICA1L ICAM1 ICAM2 ICOS ID3 IFIT3 IFNL4 IFT52 IFT57 IGF1 IGSF3 IGSF5 IKZF4 IL10RB IL18BP IL18RAP IL1A IL1R1 IL25 IL2RA IL31RA IL34 IL4I1 IL4R IL6R IMMP1L IMPA1 IMPDH2 INCA1 ING1 INPP5F INPP5J INSRR INTS6 INTS9 IQCF3 IQCK IQUB IRAK3 IRF3 ISLR2 ITGAX ITM2C JADE2 JAG1 JAML JMJD6 JOSD1 JTB JUN KANK1 KANK3 KASH5 KAT2A KAT6B KATNAL2 KCNA1 KCNA3 KCNA5 KCNAB1 KCNC2 KCNE4 KCNH7 KCNIP4 KCNJ10 KCNJ12 KCNJ15 KCNJ5 KCNK4 KCNMB3 KCNN3 KCNS1 KCTD1 KCTD10 KCTD11 KCTD15 KCTD18 KDM2A KDM2B KDM3A KDM4C KDM5A KDM5D KHDC4 KIAA0825 KIAA1217 KIF18A KIF25 KIF27 KIF3A KIF9 KIR2DL3 KIZ KLF12 KLF4 KLHDC8A KLHL12 KLHL15 KLHL25 KLHL3 KLHL5 KLHL9 KLK14 KMT5C KNTC1 KPNA1 KRABD2 KRABD5 KRT1 KRT17 KRT23 KRT73 KRT77 KRT8 KRT9 KRTAP2-3 KRTAP4-12 KRTAP5-4 LAG3 LAMB1 LAMB3 LAMC1 LANCL1 LARGE1 LASP1 LAT LAT2 LCE1B LCE2B LCE5A LDAF1 LDB1 LDHAL6A LDHB LDLR LDLRAD4 LEF1 LGALS9C LGALSL LGI4 LHX2 LHX8 LHX9 LILRA2 LILRB3 LIM2 LINGO2 LIPM LMAN1 LMNB1 LMO1 LMO3 LMOD3 LNP1 LPAR5 LPIN1 LRAT LRFN5 LRGUK LRRC10 LRRC25 LRRC37A3 LRRC49 LRRC56 LRRN2 LRRN3 LRRN4 LRRTM1 LRTM2 LSP1 LSR LTB4R LUM LYPD4 LYPD5 LYRM1 LZTS3 M1AP MAB21L3 MACF1 MACROH2A2 MAGEA10 MAGEA11 MAGEA2 MAGEA4 MAGEC2 MAGEC3 MAGED2 MAML2 MANEA MAP10 MAP1LC3B2 MAP2 MAP2K3 MAP7D1 MAPDA MAPK7 MARCHF2 MARCHF3 MARCHF6 MARF1 MAST4 MAT1A MBD5 MBIP MBLAC1 MBNL2 MBOAT2 MCC MCM7 MCTP1 MDGA2 MDH1 MECOM MED15 MED24 MED6 MEF2D MEGF10 MEGF8 MEN1 MEOX2 MEST METTL22 MFAP1 MFAP3 MFAP5 MFSD2A MGAT4B MGME1 MIA2 MID2 MIEF1 MIMS1 MINDY1 MIOS MKKS MLF1 MLLT3 MMUT MNDA MOB1B MOB3A MOB3B MOCS2 MOSPD2 MOV10 MPG MPHOSPH8 MPP7 MPPED1 MPV17 MRC2 MRFAP1 MROH2B MRPS11 MRPS12 MS4A12 MS4A13 MS4A14 MSANTD4 MST1 MTIF2 MTMR6 MTR MTRFR MTUS1 MTX1 MUC20 MUSTN1 MUTYH MYADM MYC MYF5 MYH7B MYL4 MYLK MYO18A NAB2 NABP1 NAF1 NAT10 NAT8 NBPF1 NBPF3 NCAM2 NCAPG2 NCAPH NCK2 NCKAP5L NCOA4 NCOA7 NDE1 NDP NDST1 NDST2 NDUFAF1 NDUFB10 NEBL NEFM NES NETO1 NEUROD4 NEUROD6 NEUROG2 NFIB NFKBIA NGB NGLY1 NHLRC4 NIP7 NIPSNAP3B NKAIN2 NKRF NLGN1 NLRC4 NLRP11 NLRP12 NLRP3 NMBR NME7 NME8 NMRAL1 NOL3 NOL8 NOP53 NOP58 NOS1AP NOTCH2 NOVA1 NOX3 NOX4 NOXO1 NPFFR2 NPW NPY1R NR1H4 NR1I3 NR2C2 NR2F1 NR3C2 NR4A1 NR5A2 NRG1 NRN1 NRP2 NRXN1 NRXN3 NSUN7 NTM NUBPL NUDCD1 NUDT1 NUDT16 NUDT6 NUMA1 NUP35 NUP42 NUP62 NUP62CL NXPE1 NYAP1 NYX OBSL1 OCIAD1 OCLN ODC1 OLFM2 OLFML2A OLIG3 OPALIN OPRM1 OR2C1 OR2L13 OR4A5 OR51E2 OR7D2 OR9Q2 ORC2 ORMDL3 OS9 OSBPL10 OSBPL1A OSCAR OST4 OSTF1 OTP OTUD4 OTUD6B OTULINL OXLD1 OXNAD1 OXR1 P2RX1 P2RY10 P2RY6 PACSIN1 PAFAH1B3 PAMR1 PAPPA2 PAPSS2 PAQR5 PAQR7 PARP9 PARVG PAX6 PBK PBX1 PC PCBP2 PCDH15 PCDH17 PCDH7 PCDHB2 PCED1A PCF11 PCGF2 PCGF5 PCNX4 PCSK7 PDCD10 PDCD11 PDCD4 PDCD6 PDCL2 PDE1C PDE4A PDE4B PDE4D PDE4DIP PDE7B PDGFD PDHA2 PDK2 PDPR PDXDC1 PDXK PDZRN4 PEG10 PERP PES1 PEX5 PEX5L PEX7 PFKFB3 PFKL PGK1 PGLYRP3 PGLYRP4 PHACTR3 PHB1 PHETA1 PHF19 PHF21A PHF21B PHF7 PHPT1 PHYHD1 PIM3 PINLYP PIPOX PISD PKD2L1 PKNOX2 PLAG1 PLAGL1 PLCD4 PLD5 PLEKHB2 PLEKHG5 PLEKHG6 PLEKHH3 PLEKHM3 PLK2 PLS1 PLVAP PLXNA4 PNMA1 PNPLA4 POLA2 POLD2 POLG POLQ POLR1A POLR2H POLR2I POLR2J3 POLR3H POM121 POM121C PORCN POT1 POTEC PPARGC1A PPFIA4 PPIG PPM1A PPM1E PPME1 PPP1R12B PPP1R13L PPP1R17 PPP1R42 PPP2R2A PPP2R2B PRAME PRAMEF1 PRAMEF4 PRDM11 PRDM8 PRDX1 PRELID2 PRKACB PRKAG2 PRKCE PRKCSH PRKCZ PRMT7 PROCA1 PROX1 PRPF39 PRPF4 PRPSAP2 PRR15 PRR19 PRR32 PRR5 PRRX1 PRSS3 PRSS33 PRSS35 PRSS54 PSMA5 PSMB2 PSMC3 PSMF1 PSPH PTAFR PTBP1 PTGES3 PTN PTP4A2 PTPMT1 PTPN3 PTPN7 PTPRA PTPRN PTPRZ1 PTTG1 PWWP3B PXT1 QTRT2 R3HCC1L RAB17 RAB29 RAB3IP RABGAP1L RABGGTA RACGAP1 RAD18 RAET1L RAF1 RAP1GAP2 RAPGEF3 RAPGEF4 RARG RASGRF1 RASL11A RAX RBFOX1 RBKS RBL1 RBM3 RBM46 RBM47 RBMX RCAN1 RCBTB2 RCC2 RCOR2 RCVRN RD3 RD3L REC8 RELL2 RERE RFESD RFNG RFTN2 RFX1 RFX3 RFXANK RGS22 RGS3 RGS8 RHEB RHEBL1 RHEX RHOG RHOH RIMBP2 RIMS2 RIN2 RIPOR2 RIPOR3 RLBP1 RLN1 RMP64 RNASE1 RNASE7 RNASEH1 RNF103 RNF128 RNF13 RNF152 RNF19A RNF220 RNF41 RNF43 RNH1 ROGDI RPA3 RPL10L RPL13 RPL17 RPL18A RPS20 RPS27 RPS4X RPS5 RPS6 RPS6KA1 RPS6KC1 RPTOR RRAGB RREB1 RRM2 RS1 RSPO1 RSPRY1 RTL9 RTN4IP1 RUMY2 RUNX1 RWDD1 RXRG S100A10 S100A12 S100A6 S100A7 SACK1A SACS SALL1 SALL2 SAMD14 SATB1 SATB2 SAXO1 SAYSD1 SBDS SBK1 SCAF4 SCAMP1 SCAMP3 SCAMP5 SCAND3 SCAPER SCGB3A2 SCGN SCHIP1 SCN2A SCN8A SCN9A SCP2 SDC1 SDE2 SDF2 SDHAF3 SEC23B SEC24C SEMA3A SEMA4B SEMA6B SERINC2 SERPINA10 SERPINB4 SERPINB8 SERPINI1 SERPINI2 SESN2 SETD4 SF3B4 SFMBT1 SFPQ SFT2D3 SFXN3 SGCD SGCZ SGK3 SGMS2 SH2B1 SH2D1A SH2D4B SH2D5 SH3BP5L SH3GLB1 SHISA9 SHROOM3 SIAH2 SIGLEC7 SIM2 SIPA1L3 SIRPA SIX4 SIX5 SKAP2 SKIDA1 SKP1 SLA SLC10A2 SLC11A1 SLC16A1 SLC17A2 SLC17A3 SLC17A6 SLC1A2 SLC24A2 SLC25A25 SLC25A27 SLC25A31 SLC25A36 SLC25A42 SLC25A45 SLC26A1 SLC2A14 SLC2A4 SLC35A4 SLC35B2 SLC35B3 SLC37A1 SLC38A1 SLC38A10 SLC39A11 SLC41A3 SLC43A2 SLC4A8 SLC5A7 SLC67A1 SLC6A12 SLC6A15 SLC6A2 SLC6A5 SLC7A7 SLC7A8 SLC8A3 SLC9A1 SLC9A9 SLC9D1 SLCO1A2 SLCO1B3 SLITRK1 SLITRK2 SLX4 SMARCA2 SMARCAL1 SMC2 SMCR8 SMG1 SMIM12 SMIM13 SMIM15 SMIM19 SMIM43 SMIM9 SMPD1 SNAI2 SNRK SNRPC SNRPE SNRPG SNTG1 SNU13 SNX31 SNX32 SOCS1 SOCS2 SOD3 SORBS2 SORD SOST SOX18 SOX30 SP6 SPACA3 SPAG17 SPAG9 SPAM1 SPATA12 SPATA22 SPATA6L SPATC1L SPDEF SPDYE4 SPINK6 SPMIP4 SPN SPOPL SPRR3 SPRTN SPRY4 SPSB1 SPTSSB SPX SQSTM1 SRC SRGAP3 SRP68 SRSF7 SRY SSX3 ST13 ST3GAL1 ST3GAL2 ST3GAL4 ST3GAL6 ST6GALNAC3 ST8SIA1 STAT6 STAU2 STC2 STING1 STK31 STK38 STRA6 STRAP STT3A STXBP6 STYK1 SUCLG1 SULF1 SULT1A2 SULT1B1 SUN2 SUPV3L1 SUSD4 SV2B SVEP1 SVIL SYBU SYNCRIP SYNPO2 SYNPR SYT4 SYT5 SYTL2 SYTL3 TAB1 TAB3 TACC2 TACSTD2 TAF1D TAF1L TAF2 TAFA4 TAGAP TANGO2 TARS1 TASOR2 TBC1D31 TBC1D3C TBCB TBPL1 TBX20 TBX5 TCF24 TCF4 TCF7L2 TCIRG1 TCL1A TCL1B TCP10L TDG TDRD3 TDRD9 TEK TEKT5 TENT4A TENT5C TENT5D TES TEX101 TEX13B TEX38 TFAP2A TFPI TFPI2 TGFB3 TGS1 THADA THAP10 THAP2 THBS3 THOP1 THRAP3 THSD1 THSD4 TIAM1 TIAM2 TIMM8A TKTL2 TLK1 TLR5 TM7SF2 TM9SF4 TMCO1 TMEM115 TMEM125 TMEM132B TMEM132D TMEM225B TMEM230 TMEM263 TMEM268 TMEM39A TMEM51 TMEM59 TMEM69 TMEM74B TMEM8B TMEM91 TMEM98 TMF1 TMUB2 TNFSF13 TNFSF13B TNN TNNI1 TNNI2 TNNI3 TNR TOE1 TOMM34 TOMM40L TOMM6 TOMM70 TOP1MT TP53I11 TP53I3 TP63 TP73 TPI1 TPRA1 TPSAB1 TPTE TRA2B TRAF3IP2 TRAF3IP3 TREX1 TRH TRIB1 TRIB3 TRIL TRIM2 TRIM25 TRIM48 TRIM50 TRIM9 TRMT1 TRMT6 TRPC5 TRPC6 TRPM1 TRPS1 TRPV1 TSC22D2 TSEN2 TSHZ1 TSHZ2 TSLP TSPAN16 TSPAN4 TSR1 TSSK6 TTC19 TTC23 TTC24 TTC9C TTI2 TUBA3C TUBGCP6 TULP4 TVP23A TXNDC11 TXNDC16 TXNL4B UACA UBB UBC UBE2E2 UBE2J2 UBE2Q2 UBE2S UBE2T UBE2V1 UBIAD1 UBL3 UBQLN3 UBXN1 UCHL3 UCP2 UGT1A10 UMODL1 UNC5B UNC5D UNKL UPP1 URB1 UROD USF1 USH2A USP19 USP29 USP37 USP44 USP50 USP53 USP6 USP9Y UTS2B UTY VANGL2 VASH2 VCF2 VCX3A VGLL4 VHLL VOPP1 VPS13B VRK2 VWA5A VWA5B1 WASL WDCP WDR31 WDR47 WDR64 WDR89 WFDC1 WFIKKN2 WNT2B WSCD1 WSCD2 XAB2 XPC XPNPEP2 XPO1 YIPF3 YY1AP1 YY2 ZBED2 ZBED5 ZBED8 ZBTB18 ZBTB20 ZBTB25 ZBTB38 ZBTB5 ZBTB8A ZC3H11D ZC3H14 ZC3H15 ZC3H18 ZC3HAV1 ZCCHC8 ZDHHC5 ZFAND2A ZFAND6 ZFP36L1 ZFR ZFYVE1 ZFYVE27 ZFYVE28 ZHX2 ZIC1 ZIC4 ZNF10 ZNF114 ZNF121 ZNF146 ZNF165 ZNF174 ZNF177 ZNF181 ZNF202 ZNF208 ZNF226 ZNF227 ZNF23 ZNF230 ZNF235 ZNF254 ZNF260 ZNF264 ZNF275 ZNF280B ZNF285 ZNF286A ZNF304 ZNF322 ZNF331 ZNF333 ZNF337 ZNF33B ZNF365 ZNF366 ZNF394 ZNF41 ZNF410 ZNF441 ZNF454 ZNF470 ZNF512 ZNF518A ZNF518B ZNF529 ZNF540 ZNF559 ZNF562 ZNF568 ZNF575 ZNF596 ZNF607 ZNF646 ZNF658 ZNF669 ZNF671 ZNF689 ZNF691 ZNF692 ZNF707 ZNF717 ZNF772 ZNF790 ZNF814 ZNF83 ZNF830 ZNF875 ZNF91 ZSCAN1 ZSCAN4
Column: 41467_2021_24445_MOESM6_ESM.xlsx-4e_Genes_mutated_in_5_UTR-Genes_mutated_in_all_samples
Caption: prostate cancer in a large patient cohort, we analyzed existing whole-genome sequencing data from 1**4**  Supplementary Data4

Paper: PMC8270899 (part 1 of 2)
